Source: Rummagene, which extracts columns of genes from supplementary tables. Genes are given as human symbols even where the study used another organism, and not in the table's order.

Genes (5): UGT1A1 UGT1A3 UGT1A4 UGT1A6 UGT1A9
Column: 13148_2015_136_MOESM9_ESM.xlsx-Table_S1-Hepatic_type_UGT1A

Paper: PMC4587720
